Gene lists read by software from the paper's tables and supplementary files (Rummagene). Names were converted to human gene symbols, whatever the organism studied; row order is not kept.

Genes (5): IL10, IL17A, IL2, IL6, TNF
Column: JIR2022-3647817.nxml--Factors
Caption: IFN-γ were risk factors for stroke risk in AF patients (P < 0.05). See **Table 7**  Multivariate COX analysis of the relationship between external blood inflammatory factors and stroke in patients with AFIL-2IL-6IL-10IL-17ATNFIFN-γ

Paper: PMC9119745
